Gene lists read by software from the paper's tables and supplementary files (Rummagene). Names were converted to human gene symbols, whatever the organism studied; row order is not kept.

Genes (8): MFN2 RUNX2 BGLAP HK2 ACTB PDK1 HIF1A LDHA
Column: 13287_2022_Article_2836.nxml--Gene
Caption: β-Actin was employed as an internal control. The primer sequences are shown in Table **1**  Primer sequences used for qRT-PCRMFN2RUNX2OSX (SP7)ALPOCNHK2LDHAPDK1HIF1AACTB

Paper: PMC9006575
